Source: Rummagene, which extracts columns of genes from supplementary tables. Genes are given as human symbols even where the study used another organism, and not in the table's order.

Genes (22): SOCS1 PRDM1 CREBBP BRAF KMT2D ITPKB BCL2 TCF3 MYC TNFAIP3 CD79B MYD88 TP53 EP300 IRF4 GNA13 MEF2B CARD11 PIM1 B2M CDKN2A EZH2
Column: oncotarget-08-48157-s002.docx-0-Gene
Caption: 3. Performing the targeted cfDNA panel increased the coverage depth compared to tDNA sequencing (**Supplementary Table 1**)

Paper: PMC5564634
